Paper: PMC11674766
Gene lists read by software from the paper's tables and supplementary files (Rummagene). Names were converted to human gene symbols, whatever the organism studied; row order is not kept.

Column: mmc1.docx-2-Gene_Name
Genes (8): CNFN, COL1A1, COL6A3, DSG3, IVL, KRT14, KRT15, POLR2G
